Paper: PMC3138430
Source: Rummagene, which extracts columns of genes from supplementary tables. Genes are given as human symbols even where the study used another organism, and not in the table's order.

Column: 1471-2164-12-300-S6.XLS-orthologous_genes-Unnamed_2
Caption: genes and 512 of mouse 972 genes are orthologous to each other (Additional file **6**)  Additional file 6Orthologous genes between human and mouse that encode proteins possessing refined PB motifs  Click here for file
Genes (493): SLCO3A1, EPHA10, SLC23A1, PDLIM7, B3GAT1, PLEKHA2, XKRX, NUGGC, SHISA2, KIF1B, MXRA7, LRRC4B, ADGRA3, ZFP82, FAM110D, PKP4, SLC5A6, XDH, DAO, SLC40A1, LGR6, SPAST, GPR63, AMOTL1, EPB41L5, ADRA1D, SLC9D1, LGALS4, SEMA4B, TMEM151B, AGMAT, ALOXE3, ARHGAP6, DLGAP2, LRRC4C, ACHE, FZD7, NLGN3, SMYD5, ATP2B4, CES2, TYR, NAV3, DTL, SLC15A5, LZTS2, EHHADH, STRN4, CAPN6, DACT1, ARHGEF16, ESRP1, AAAS, HAS1, GRIA3, CIT, SLC17A3, PTPRZ1, MARCHF4, CNKSR2, DOCK9, LPAR1, FRMPD4, MARCHF3, TMEM98, RPS6KA2, SLC30A1, KCNJ12, CPNE8, XKR4, SLC16A3, LATS1, DLGAP3, LRRC4, NLGN2, SLC17A4, PAG1, SLC16A1, SLC16A9, PLEKHG5, PAQR3, ALDH3B2, KDELR3, TMIGD1, ACTN2, ATRNL1, EPHA3, SEZ6L, MLYCD, COPB1, PNPLA8, SLC16A7, SCCPDH, ATP2B2, KRTCAP3, LAPTM5, CD34, PODXL, ANO5, LRFN4, FAT3, LONP2, SAMD4A, RASSF6, SLC14A1, TBKBP1, ERBB2, RAC2, ABR, ARHGAP17, RNF19A, CACNG4, SRR, FBXO10, PRR5, C3AR1, PLXNB2, MRPS34, TMPRSS11A, DGKI, BRSK2, KIDINS220, TMEM219, SLC1A7, MRTFA, DESI2, EXPH5, AMY1A, TRPC5, LZTS3, STEAP3, PRELP, TNFRSF11B, CRHR1, PLXNB1, HOXD4, LAMB1, MFAP3L, PTGDR, TMPRSS11E, INSC, LTAP1, GCNT3, ADGRG1, GNG4, KCND1, SCN7A, VIPR2, PTGR3, PLXNB3, CAPN2, PTBP1, DEAF1, EVC, EVI5, SEMA4G, SEMA4F, ARID5A, FREM2, LANCL3, OTULIN, CACNG3, RPS6KA1, ARMCX1, CTNND2, RALBP1, SLC17A1, KCNE3, SLC6A15, SLC17A2, TRAF2, MAPK12, ARVCF, ZNF24, KLHL17, ARHGEF26, DZIP1, PRR7, TMEM215, KCNA2, TMEM59, LRFN2, ABCC4, MAP4, FZD9, GRID1, ZBTB5, LZTS1, LRFN1, KCNJ9, TNFAIP6, ACTN4, ALOX15B, KCNA4, ARHGAP44, GNG13, SPNS1, EPHB2, HYCC1, TLX2, PGLS, RPGR, KCNT1, PRR16, TIAM1, LRP4, STK16, GINM1, HTR2C, EPB41L4B, FLVCR1, FNBP1, TMEM108, CACNG2, SLC24A1, USHBP1, ACTN1, DOCK4, FAM110B, FAM163A, ACOT6, EXOC4, CSMD1, E4F1, FAM163B, IFT27, SCN4A, DLGAP4, RLIM, SLC12A9, PTBP2, PTGS1, KCNJ2, AGR2, ENTREP3, VPS13A, SOX15, RBM12B, AMY1C, FKBP2, ADIPOR1, TRIM62, CSRNP3, WTIP, DCUN1D1, EPHA4, PCYOX1, GAB3, GPR156, ENPP2, ST3GAL3, KIF19, N4BP3, GRIN2D, SAMD4B, DGCR8, SLC6A12, SLC22A3, KCNJ15, PTCHD1, SCN5A, CDC42EP1, GJC1, PTPRG, SLC5A5, SLCO1A2, KCNJ10, FZD2, STRN, GUCY1A2, GPR135, KAZN, ADGRV1, KIAA0232, PDZD4, DGKZ, ILDR1, MARCHF9, IL11, USH2A, PPFIBP1, SPNS2, FAM20B, KCNJ4, PRLHR, CDNF, KCNA3, ADAM22, SLC10A4, KCNA5, LRP2, ALOX15, IFT56, SLC4A10, VMAC, CCND1, ADGRA2, GJB3, SLC34A1, LPP, PTGS2, ERBB4, GLCCI1, PCYOX1L, NLGN1, SPATA25, TMEM59L, ACOX1, NUDT7, CSMD3, NIM1K, MARF1, PLA2G12A, GRID2, EPHB3, MYADM, LATS2, VANGL1, ENPP3, PODXL2, NYAP1, PDZRN3, ACOT8, FZD5, SLC4A7, GPRC6A, ADGRA1, STARD8, SLCO1C1, LRRC1, USH1G, NPY2R, VANGL2, CNP, NECTIN2, ARHGEF7, CRTAM, MAS1, TPM3, STRN3, SLC38A12, SGK1, IRX5, TAMALIN, PAFAH2, GRIN2C, SLC6A17, IYD, ABTB3, C3orf70, PLEKHG6, GALR1, NET1, SHISA6, PLAC8L1, AMY1B, REPS1, PTBP3, PPP3R1, TMEM220, TPM2, KCNA1, TNP1, TMPRSS11D, DTWD2, ATP2B1, SEZ6L2, GJB5, SLC15A2, MECOM, PTEN, DACT3, GRHL1, ENTREP1, STARD13, FZD4, DHRS2, BAZ1A, ATP7A, R3HCC1L, TANC1, ZNF362, PNRC2, POLA2, NR2E1, TJP2, CCDC54, CSRNP1, INTS2, KCNK3, PRKCA, MTMR2, FZD1, RTKN, HTR4, DLGAP1, GPR45, KCND3, KCNK4, GRIA2, GPR6, ABCA7, APBA1, CD164L2, RBBP6, GLS2, ATP2B3, POGLUT1, MRGPRX2, TAGAP, AGAP1, TYSND1, SHISA7, TSHR, TRPC4, FAT1, GNG5, ARID5B, HPGDS, HOXC4, CYB5D1, SLC71A2, TGFA, ACVR2B, SORCS3, SLC26A7, C1orf159, LURAP1, CFTR, DUSP10, GPR87, CBX4, SLC16A10, ABTB2, TANC2, SLC24A2, CNRIP1, EMILIN2, SKP2, ALOX5, GRIN2A, ACVR1B, ABCA1, TIPARP, MSANTD1, ECH1, EPHB6, GNG5B, ACVR2A, SEZ6, RAB8B, UHMK1, SEMA4C, CX3CL1, BMPR1A, TRPV3, CEP76, SLCO4A1, HOXB3, EXOC8, DLK2, SLC1A4, CSMD2, HOXA3, CRIPT, MANSC1, TMEM178A, RAB18, NETO1, BTBD7, ADRB1, TPM1, TMC3, GLP2R, KIF26A, INKA2, ABHD13, DENND5B, PCDH15, MCC, OR10G3, XKR6, HOXD3, ANO2, PCDH11X, KCNT2, TMEM88, TP53INP1, AKAP10, KCNJ6, CDHR2, PLCB2, HNRNPLL

Column: 1471-2164-12-300-S6.XLS-orthologous_genes-Unnamed_3
Genes (484): AGAP1, KCNT1, PDLIM7, SLC24A1, EPHB6, AAAS, SCN5A, CTNND2, EPHB3, PPFIBP1, SLC34A1, FZD1, MRPS34, SHISA7, PAQR3, LAMB1, ACOT6, PAG1, SAMD4B, ACOT8, GRIA2, ALOX5, FZD7, LGR6, TAGAP, CACNG4, PLXNB2, GRID2, PTGDR, SEZ6L2, ACTN4, LRFN4, SLC5A6, LPAR1, NETO1, FZD9, VANGL1, DOCK9, DTWD2, MARF1, SORCS3, TANC1, GNG5B, ACVR2A, CDHR2, SLC14A1, PODXL, TRAF2, RALBP1, LRRC4C, DZIP1, AMY1C, ATRNL1, OR10G3, SLC16A1, DACT1, PRR16, PPP3R1, ECH1, ZNF24, PTPRZ1, PLA2G12A, KCNJ9, E4F1, NECTIN2, ABCC4, CSMD3, EPB41L4B, SGK1, ACHE, GJC1, GAS2L2, GPR135, ATP7A, NLGN3, SCCPDH, N4BP3, SLCO3A1, SLC4A10, SLCO4A1, ERBB2, KCNJ12, SLC10A4, COPB1, RLIM, PCYOX1, KCNJ15, ADIPOR1, ADGRV1, TMPRSS11D, KIF1B, XKR7, PDZRN3, TMEM151B, MXRA7, FAT3, ALOX15, ADGRA2, FBXO10, ENPP3, FRMPD4, HTR2C, UHMK1, EHHADH, CSMD1, GJB5, LANCL3, CRHR1, KCNA5, EXOC8, PRR7, ADGRG1, SLC40A1, TMEM219, PDZD4, FAM110B, EPB41L5, ACVR1B, INSC, KCNE3, SLC16A10, KDELR3, PTGS2, ALOX15B, RPGR, SLC71A2, TJP2, IL11, SLC16A7, CNRIP1, TMEM59L, XKR6, XKR4, DHRS2, RPS6KA2, EMILIN2, ARHGAP44, NET1, GLS2, TGFA, AGMAT, HAS1, GNG4, PTBP3, LGALS4, SLC23A1, CNKSR2, TMEM108, OTULIN, DLGAP2, TRPC5, DCUN1D1, DLGAP1, PCDH11X, NLGN2, TYSND1, ARHGAP6, PTGS1, SKP2, CDNF, PNRC2, ZFP82, TPM3, TNP1, KIF19, PRLHR, TMPRSS11E, TYR, GLCCI1, AMOTL1, ACTN2, FKBP2, KCNA2, SLC17A2, PCYOX1L, DGKI, USH1G, SLC1A4, SLC22A3, ZBTB5, LPP, LATS2, ACOX1, ARMCX1, GPR87, MARCHF9, HPGDS, HOXD3, ARHGEF7, TLX2, SLC24A2, IFT27, ADGRA3, IFT56, SMYD5, SRR, CSRNP3, ABTB2, PLCB2, TAMALIN, SLC17A4, HYCC1, TRIM62, CACNG3, ENTREP3, DAO, FZD4, KCNJ2, CNP, STRN, LRFN1, RAC2, GUCY1A2, SLC5A8, REPS1, STARD13, NUDT7, GRIN2B, SLCO1C1, SLC17A3, GPR45, FZD5, MYADM, ARHGEF16, SLC5A5, SCN4A, EXPH5, GALR1, LRP2, STRN3, CPNE8, PODXL2, ATP2B1, SHISA2, DESI2, AGR2, CCND1, VANGL2, ABCA1, LATS1, SPNS2, ATP2B3, RASSF6, MRTFA, KCNT2, TRPV3, MFAP3L, ERBB4, TIPARP, BAZ1A, STEAP3, WTIP, PTBP1, ARVCF, VIPR2, PLEKHG5, RTKN, XDH, PTPRG, DOCK4, TMEM215, PTGR3, GRIN2D, EXOC4, SEMA4G, ADRA1D, CYB5D1, SLC17A1, ANO2, SLC12A9, AMY1A, TMEM220, CCDC54, TMEM178A, SEMA4B, GNG13, CEP76, GAB3, XKRX, TIAM1, SLC26A7, SEZ6, ST3GAL3, TMEM59, KCNJ6, PLEKHG6, CD164L2, PLXNB1, CACNG2, CAPN2, MAP4, RBBP6, PTEN, GJB3, EVI5, RAB18, GPR63, LRFN2, KCNA1, NPY2R, PLXNB3, CAPN6, INTS2, ALDH3B2, GCNT3, ESRP1, KLHL17, SLC6A17, MECOM, GPR156, SEMA4C, SEMA4F, VMAC, VPS13A, MAPK12, CRIPT, DLK2, TPM2, ADRB1, CFTR, RAB8B, PKP4, SOX15, TMPRSS11A, B3GAT1, NR2E1, HNRNPLL, ARHGEF26, LZTS2, POGLUT1, DLGAP4, SLC6A12, ADAM22, PRELP, GNG5, C3AR1, KCNA3, EPHB2, FAT1, ACTN1, HOXA3, LRRC4B, MLYCD, KCND3, RNF19A, BRSK2, FAM163A, GRIN2A, TSHR, TRPC4, ARID5A, DLGAP3, SLC38A12, EPHA4, ENTREP1, PTBP2, MCC, GLP2R, CDC42EP1, ANO5, KRTCAP3, FAM110D, ADGRA1, SLC1A7, FAM163B, EPHA10, AMY1B, KIF26A, GRID1, NLGN1, FREM2, EPHA3, KCNJ10, EVC, SCN7A, KCNK3, TPM1, CD34, CSMD2, TMIGD1, RPS6KA1, FAM20B, CIT, LRP4, GRIN2C, USHBP1, GPRC6A, LRRC1, FNBP1, STK16, DGCR8, SLC9D1, PRKCA, PGLS, LZTS1, KCND1, SLC16A3, ILDR1, RCC1L, ARID5B, IRX5, MANSC1, SLC15A5, FZD2, PCDH15, CSRNP1, GRHL1, PLAC8L1, CBX4, PLEKHA2, KIDINS220, SLC16A9, PNPLA8, ZNF362, ACVR2B, TMC3, TMEM88, DENND5B, SPNS1, HOXB3, TNFRSF11B, MARCHF4, HTR4, MARCHF3, LRRC4, TMEM98, ABR, KCNJ4, SHISA6, STRN4, HOXD4, KCNK4, TNFAIP6, AKAP10, SLC15A2, IYD, MAS1, ATP2B2, STARD8, POLA2, ARHGAP17, DEAF1, FLVCR1, SPAST, ALOXE3, TANC2, TP53INP1, CRTAM, BMPR1A, MTMR2, ABTB3, APBA1, DTL, KIAA0232, SLCO1A2, MRGPRX2, DACT3, SLC30A1, SAMD4A, KCNA4, USH2A, PAFAH2, ATP2B4, PTCHD1, HOXC4, DGKZ, PRR5, CES2, SLC4A7, ENPP2, LONP2, GPR6, NAV3, LAPTM5, ABCA7, RBM12B, GRIA3, ABHD13, CX3CL1, TBKBP1, SLC6A15, DUSP10, BTBD7, SEZ6L
